Paper: PMC5989470
Gene lists read by software from the paper's tables and supplementary files (Rummagene). Names were converted to human gene symbols, whatever the organism studied; row order is not kept.

Column: 12915_2018_527_MOESM2_ESM.xlsx-Wnt_KEGG-APC
Caption: ileum; receiver operating characteristic (ROC)-test area under the curve (AUC) = 0.995, n = **2**  Table S2. Reference gene lists used in single-cell analyses. (XLSX 24 kb)
Genes (148): APC2 AXIN1 AXIN2 BTRC CACYBP CAMK2A CAMK2B CAMK2D CAMK2G CCND1 CCND2 CCND3 CER1 CHD8 CHP2 CREBBP CSNK1A1 CSNK1A1L CSNK1E CSNK2A1 CSNK2A2 CSNK2B CTBP1 CTBP2 CTNNB1 CTNNBIP1 CUL1 CXXC4 DAAM1 DAAM2 DKK1 DKK2 DKK4 DVL1 DVL2 DVL3 EP300 FBXW11 FOSL1 FRAT1 FRAT2 FZD1 FZD10 FZD2 FZD3 FZD4 FZD5 FZD6 FZD7 FZD8 FZD9 GSK3B JUN LEF1 LRP5 LRP6 MAP3K7 MAPK10 MAPK8 MAPK9 MMP7 MYC NFAT5 NFATC1 NFATC2 NFATC3 NFATC4 NKD1 NKD2 NLK PLCB1 PLCB2 PLCB3 PLCB4 PORCN PPARD PPP2CA PPP2CB PPP2R1A PPP2R1B PPP2R5A PPP2R5B PPP2R5C PPP2R5D PPP2R5E PPP3CA PPP3CB PPP3CC PPP3R1 PPP3R2 PRICKLE1 PRICKLE2 PRKACA PRKACB PRKACG PRKCA PRKCB PRKCG PRKX PSEN1 RAC1 RAC2 RAC3 RBX1 RHOA ROCK1 ROCK2 RUVBL1 SENP2 SFRP1 SFRP2 SFRP4 SFRP5 SIAH1 SKP1 SMAD2 SMAD3 SMAD4 SOX17 TBL1X TBL1XR1 TBL1Y TCF7 TCF7L1 TCF7L2 TP53 VANGL1 VANGL2 WIF1 WNT1 WNT10A WNT10B WNT11 WNT16 WNT2 WNT2B WNT3 WNT3A WNT4 WNT5A WNT5B WNT6 WNT7A WNT7B WNT8A WNT8B WNT9A WNT9B

Column: 12915_2018_527_MOESM2_ESM.xlsx-Reactome_Notch-ADAM10
Caption: ileum; receiver operating characteristic (ROC)-test area under the curve (AUC) = 0.995, n = **2**  Table S2. Reference gene lists used in single-cell analyses. (XLSX 24 kb)
Genes (99): ADAM17 AGO1 AGO2 AGO3 AGO4 APH1A APH1B ARRB1 ARRB2 ATP2A1 ATP2A2 ATP2A3 B4GALT1 CCNC CCND1 CDK8 CNTN1 CREBBP CUL1 DLK1 DLL1 DLL4 DNER DTX1 DTX2 DTX4 E2F1 E2F3 EP300 FBXW7 FURIN HDAC1 HDAC10 HDAC11 HDAC2 HDAC3 HDAC4 HDAC5 HDAC6 HDAC7 HDAC8 HDAC9 HES1 HES5 HEY1 HEY2 HEYL HIF1A JAG1 JAG2 JUN KAT2A KAT2B LFNG MAML1 MAML2 MAML3 MAMLD1 MFNG MIB1 MIB2 MOV10 MYC NCOR1 NCOR2 NCSTN NEURL1 NOTCH2 NOTCH3 NOTCH4 NUMB POFUT1 POGLUT1 PSEN1 PSEN2 PSENEN RAB6A RBPJ RBX1 RFNG RPS27A SEL1L SKP1 SNW1 ST3GAL3 ST3GAL6 TBL1X TBL1XR1 TFDP1 TLE1 TLE2 TLE3 TLE4 TMED2 TNRC6A TNRC6B TNRC6C TP53 UBA52

Column: 12915_2018_527_MOESM2_ESM.xlsx-Respiratory_Electron_Transport-COX1
Caption: ileum; receiver operating characteristic (ROC)-test area under the curve (AUC) = 0.995, n = **2**  Table S2. Reference gene lists used in single-cell analyses. (XLSX 24 kb)
Genes (74): COX4I1 COX5A COX5B COX6A1 COX6B1 COX6C COX7A2L COX7B COX7C COX8A COXFA4 CYC1 CYCS ETFA ETFB ETFDH MT-CO2 MT-CO3 MT-CYB MT-ND1 MT-ND2 MT-ND3 MT-ND4 MT-ND4L MT-ND5 MT-ND6 NDUFA1 NDUFA10 NDUFA11 NDUFA12 NDUFA13 NDUFA2 NDUFA3 NDUFA5 NDUFA6 NDUFA7 NDUFA8 NDUFA9 NDUFAB1 NDUFB1 NDUFB10 NDUFB2 NDUFB3 NDUFB4 NDUFB5 NDUFB6 NDUFB7 NDUFB8 NDUFB9 NDUFC1 NDUFC2 NDUFS1 NDUFS2 NDUFS3 NDUFS4 NDUFS5 NDUFS6 NDUFS7 NDUFS8 NDUFV1 NDUFV2 NDUFV3 SDHA SDHB SDHC SDHD UQCR11 UQCRB UQCRC1 UQCRC2 UQCRFS1 UQCRH UQCRHL UQCRQ
